Paper: PMC10283421
Gene lists read by software from the paper's tables and supplementary files (Rummagene). Names were converted to human gene symbols, whatever the organism studied; row order is not kept.

Column: KAUP_19_2165323.pdf-10-Unnamed_0
Genes (6): ACTB, CALCOCO2, CCT2, GPX4, OPTN, SQSTM1
